Source: Rummagene, which extracts columns of genes from supplementary tables. Genes are given as human symbols even where the study used another organism, and not in the table's order.

Genes (23): AKT1 CASP3 CXCL8 CYP1A1 CYP3A4 EGFR GSK3B HDAC1 HDAC2 HDAC3 HDAC4 IL2 IL6 JUN MAPK1 MAPK14 MAPK8 NFE2L2 NR1H4 PPARG PTGS2 RELA TLR4
Column: 10020_2024_Article_1033.nxml-Table_2-Target

Genes (22): ADRB2 AHR CDK6 CTSD CYP1A2 CYP27B1 CYP2D6 DPP7 G6PD GCLC GPBAR1 HCAR2 HDAC5 HDAC7 HDAC8 HDAC9 HPGD NOX1 RORA SSTR1 SSTR3 TLR9
Column: 10020_2024_Article_1033.nxml-Table_2-Target_1

Paper: PMC11660459
